Source: Rummagene, which extracts columns of genes from supplementary tables. Genes are given as human symbols even where the study used another organism, and not in the table's order.

Genes (22): AKT1, CD40, CDKN2A, CTLA4, CXCR4, DCX, EGF, ERBB2, FAS, IL2, IL2RB, IL4, IL7, MAL, MAPK7, MMRN1, MTA3, NGF, PPARA, RECK, RHO, TNFRSF1B
Column: btaf565_supplementary_data.pdf-87-TCYTOTOXIC

Genes (8): CFTR, COMP, DSP, IL10, PGRMC1, RHO, TOB1, TPO
Column: btaf565_supplementary_data.pdf-93-MTA3

Paper: PMC12619644
